Gene lists read by software from the paper's tables and supplementary files (Rummagene). Names were converted to human gene symbols, whatever the organism studied; row order is not kept.

Genes (304): COL4A1, PAPPA, COMT, PDGFRA, PRKAA1, ACE, TNF, LCN2, PMAIP1, MTOR, TNFRSF1A, IRAK1, EIF2S1, WT1, ANG, ALOX5AP, GRM3, MTHFR, CFH, CRYAA, LRP1, SCG2, CPB2, PTGS2, CYP4A11, CLIC4, PROZ, LDLR, KCNK2, VCAM1, CA10, NPPB, IL6, LIPG, KMO, HNRNPA2B1, CD40LG, ZNF354A, TMBIM6, FLNA, STK36, TRPA1, KCNB1, GRIN2D, ABCC8, MAPKAPK2, GGA3, DLG4, PHKA1, CCL5, HTR3A, APOH, MC1R, SLC8A3, OLIG2, NTN1, F13A1, CTNNA1, C3AR1, HYOU1, CTSL, STIM1, TLR2, HTRA1, HMOX1, PON1, PDE4D, CYP4F2, JAK2, ADH1B, CAMK2A, GRIN2A, SLC29A4, KCNMB1, PPARGC1A, PARG, THBS1, NR3C1, HSF1, GRIN3A, BCL2L11, F5, GPR17, PLP2, CIB1, CYBA, APP, VEGFA, DLL4, TNFSF4, ABCA1, RNF213, NCF1, ZC3H12A, ADIPOQ, TBXA2R, PRKN, AGTR1, IL18, SIRT2, EGLN1, SET, HIF1A, APOC2, TTN, GUCY1A1, COL15A1, CD4, TMEM123, GRINA, ADPGK, APOLD1, CDK5RAP3, KDR, S100B, APIP, TLR4, CDK5, MMP2, COL3A1, GRIN1, ESR1, MBL2, THBD, PRKCE, OGFOD1, PC, PRKCG, BNIP3, H2AX, OLR1, AQP1, PLA2G3, NOS1, TNFRSF1B, TAX1BP3, TRIM2, GLDC, LGMN, SIRT1, PRKCH, EDN1, SUCNR1, NPC1, HSD11B1, GRIN2B, CTNNA3, GLRA1, LPL, LIMK1, PCSK9, GP1BA, PYGM, HAVCR1, SAV1, SHMT2, PLG, PML, PRRT2, F7, GABBR2, INSIG1, FGF2, EDNRA, EPO, SHC3, SLC1A3, REN, IL4, IRF1, FLT1, CD93, YRDC, LCAT, MAPK10, BCL2, G6PD, IL20, PDGFB, CCL11, MVK, AKT1, ADA2, UCP2, AR, DAPK1, S1PR2, CAMP, GJA5, SERPINF1, ADAMTS13, CA4, CCL21, PLAT, SLC8B1, SLC2A1, PGF, APOE, CXCR4, SLC1A2, NDRG4, SERPINA3, EDIL3, NOS3, HNRNPL, GRIN2C, ACTA2, SELENOS, SELP, MPO, KCNN4, CALCA, NGB, MMP3, PIK3R1, KL, AQP4, LAMA4, GRK5, F2, SREBF1, HTRA2, BAK1, CD36, CASP3, F2R, FNDC1, PPIF, PAFAH1B1, JUN, ANKRD1, LIF, GH1, ITGB2, CD300LB, EPHX2, PTGIS, ASIC3, TP53, LAMB1, DES, VEGFB, HNF1B, ASIC1, DDIT4, PARP1, TAF1, ARL6IP6, PSEN1, IL1A, PDGFC, P4HB, ZNF667, P2RX5, APOC3, TXNRD2, SERPINE1, BDKRB2, ATP7A, SPP1, APOB, CASP2, BDKRB1, HTR1B, C3, MYBPC3, FN1, NF1, ADORA2A, EGLN2, FGB, APOA1, RETN, AKT1S1, CALCB, STC1, CLU, MIF, NOTCH3, LMF1, BARD1, CXCL12, GRIA2, BACE1, SOD2, TET2, EPHB2, THBS4, ATP7B, P2RY2, CRP, RGCC, AGAP2, PDE1A, TH, CBS, SOD1, MMP9, TMSB4X, PROS1, ADORA3, NRG1, NFKB1, NDNF
Column: Table_2.xlsx-Sheet2-Supplementary_Table_S2_Therapeutic_targets_for_the_treatment_of_ischemic_stroke
Caption: treatment of ischemic stroke were included in this study. Please see detailed information in **Supplementary Table S2**  Click here for additional data file

Genes (431): ESR1, CYP51A1, SLCO4C1, CALCB, ADCY7, CHRM5, HIF1A, POLI, PTH2R, GHRH, ODC1, MT-CO1, SLC5A4, THRB, CACNA1D, PSIP1, P4HB, IL17A, FECH, SLC5A1, FGFR1, NOS2, COX7A1, DRD5, PTGFR, CDC45, SCTR, GABRA5, SLC6A4, CCR3, ADORA3, ADCY5, NR3C1, HMGCR, SQLE, CNR2, COX5A, GABRB1, ADRB1, HDAC6, ADORA2B, DAP, HTR1E, KCNH2, NPSR1, EPHA4, VIPR1, GABRA6, ALPI, ERBB4, TSHR, CA5B, PRKCB, MAPT, TOP2A, CA3, KMT2A, ADCY1, GLRA3, PTGER2, BCL2L1, ADRA2C, GABRA2, NT5M, XDH, UGT2B10, HTR2A, P2RY14, GRIN2C, KDM4E, GHRHR, SELE, CES2, GABRA1, GRIN1, NPC1, CACNA1B, CYP27B1, PRKACA, PTHLH, OPRD1, ALOX5, HTR4, ACE, CYP3A43, MBNL1, CALCA, SLC5A2, GIP, CALCR, PLA2G1B, PSAP, NAE1, AMY1A, GABRD, CYP3A4, KDM4A, TNKS2, GRIN3A, PPARA, HTR7, BAAT, CDX2, LGALS3, PDE4A, LRP2, ALPP, MBNL2, CYP19A1, LGALS7B, ALDH1A1, TDP1, TNKS, TAAR1, BCHE, SLCO1A2, ORM1, TRPV3, TRPA1, CYP2E1, ACOT8, CACNA1C, REN, FEN1, GCGR, CHRM1, ADCY4, CEL, SLC27A5, PTGER4, SLC22A7, CHEK1, PTH1R, SCN2A, TUBB3, EPHA8, PYGM, SLC10A1, SLC7A3, DPP4, MYC, CBX1, CDK1, PDE4B, AKR1A1, SLCO1B3, OPRL1, KDM4C, KIT, S100P, CDK5, NEU2, SLC6A2, NOS1, MT-CO3, PNLIP, CACNA1H, VIPR2, PIM1, RXFP2, NOS3, POLB, LGALS7, IAPP, RORC, LMNA, CDC25A, PTGDR, FABP1, LGALS8, EPHA5, ADRA1B, NMUR2, G6PD, EPAS1, CD36, UGT2B4, ADCY2, ADRB3, CDK6, FBP1, PTH2, CA7, HTR3A, GABRA3, SRD5A1, UGT2B7, VDR, CBR1, SLCO1B1, ATAD5, AVP, ADRA1A, SCN11A, PIN1, COX7C, NR1H4, CRH, HPGD, PGF, CYP17A1, GRIK2, CHRM3, MC4R, MC3R, SCARB1, RORA, PTPN1, SI, POMC, ABCG2, PDE5A, RPL3, B3GAT2, SERPINC1, HRH2, MT-CO2, ADCY3, NOTCH1, GNAS, DHFR, CHRM4, KDM4B, FGR, CHIA, SLC7A2, CLPS, EGF, NPS, IL6, SLC7A4, FGF1, ADCYAP1R1, NR0B2, COX5B, GPBAR1, RXFP1, ADRB2, PGR, FABP6, GMNN, ADCY9, CREB1, PRKCQ, SYK, TOP2B, ADM, ESR2, GLP2R, WEE1, AKR1B1, ADCY8, NR3C2, CASP3, AMY2A, SCN5A, ADH1A, ABAT, MC2R, ABCB11, HMOX1, PLAU, SCN10A, FOXP3, ERG, MMP3, AVPR2, POLA1, ABCB1, SERPINA6, CSNK2A1, COX6B1, KDR, HTR6, PTGIR, HTR2C, VIP, AOX1, ADH1C, MC5R, GABRB3, ALB, ABCC1, OPRK1, NR1H3, CACNA2D1, FSHR, TLR2, GNG2, ST3GAL1, COX6C, MAPK14, ADK, HSD11B1L, ABCC4, GABRR1, NPC1L1, CYP1B1, ADORA1, ORM2, SIGMAR1, AKR1B10, PTH, GRIN2A, CHD1, FGF2, LST1, CYP24A1, EHMT2, SLC10A2, CDC25B, DRD1, ADRA2B, ADORA2A, GSK3B, PTGS1, COX8A, CA1, AMY1B, SREBF2, GCG, CA9, GSK3A, F2, ADM2, VEGFA, NR4A2, ASNS, HTR1A, CACNA1S, GRIN2D, SHBG, AR, TLR4, POLK, AMY1C, PDE4D, LIPA, CDK2, ESRRG, CA12, SRD5A2, GAA, ABCC2, BCL2L2, SCT, MMP7, ST6GAL1, KCNMA1, CES1, HDAC2, CACNA1F, CA14, ADCY6, PDE4C, LHCGR, ADRA2A, RET, CHRM2, GABRA4, COX7B, VCAM1, BCL2, LGALS4, TRPM8, ACHE, PRKCG, PTGS2, CACNA2D2, AURKA, COX6A2, PDGFRB, GRIA2, CD4, HTR2B, PRKCD, AKR1B15, PLTP, SELP, FAP, CA5A, TOP1, MGAM, LGALS9, CYP1A1, ATP1A2, DVL3, SLC22A8, SLC7A1, ATP12A, ATP1A1, SCN4B, SCN4A, GRIN2B, SCN2B, PRKCA, GLP1R, CA2, PTGER1, ADRA1D, PADI4, SLC6A3, ABCC3, GRIN3B, CA6, EPHA7, COX4I1, CYP7A1, HSD11B1, CA4, HSPA5, AKR1D1, P2RY6, CNR1, SCN3B, ALDH5A1, HSD3B2, DRD2, ALOX15, OPRM1, RXRA, SCN1B, PTPRC, SCN1A, MBNL3, IL2, HGF, BECN1, MMP1, TYR, HDAC9
Column: Table_1.xlsx-Sheet1-Unnamed_1
Caption: al., 2014, and Google Scholar to mine compound-target interactions. Please see detailed information in **Supplementary Table S1**  Click here for additional data file

Genes (563): HSP90B1, PPP1CC, ADRB2, HRAS, FOS, PSMC3, HSPA9, MTOR, TUBA1B, CASP8, CREB1, SPTAN1, HDAC1, EZR, LUC7L2, BAG2, ERBB2, CTBP1, CDC37, FBXO25, HDAC3, SF3A1, JUN, RPL23, PPIA, A2M, PDLIM7, MCC, PIAS4, CCT7, AHCYL1, XRCC6, KAT5, ATP5F1B, ISG15, IQGAP1, RPS14, SMURF1, CSNK2B, HNRNPR, PPARG, CUL2, MYH9, HNRNPL, CFTR, PXN, RPS10, SNCA, CSE1L, SRSF1, RHOA, IQCB1, CDKN2A, EEF2, PSMA1, CALM3, TNFRSF1A, TNFRSF1B, PRMT1, RPL15, TRIM28, TP53, RUVBL2, PAK1, CUL4A, PIAS1, SFPQ, CUL5, SIN3A, ELAVL1, DDX5, HSPA1B, MMS19, CHUK, CCND1, RELA, NCOR1, POT1, HLA-B, RPL27, RPS8, ATP1A1, PRDX1, RPL13, RPS3A, ATF2, IRS1, PARP1, PPP1CA, BCL2, NME2, RAB7A, SMARCA4, SRPK1, JAK2, CEBPB, CASP3, ECPAS, UBL4A, HNRNPM, RPL7A, CANX, APC, RBBP4, TGM2, TSG101, SRC, ACTN1, PLCG1, CDK1, CCT6A, NFATC1, WDR5, TUFM, YWHAB, U2AF2, GAPDH, RPS13, RPS2, SMN1, IKBKG, NME1-NME2, RPS15, SLC25A6, NFKBIB, MAPK3, NFKB2, DYNLL1, RPL23A, APOA1, CCT4, PAXIP1, IMMT, SMN2, HNRNPF, PRPF8, STAT3, HSP90AA1, C1QBP, PDCD6IP, DDX17, CCT3, TKT, RPL24, NCK1, RPS18, CUL3, COPS5, SFN, RPL5, NOTCH1, ABCE1, DDB1, HNRNPK, POLR2A, CSNK2A1, MAPRE1, SKI, RPS25, TP63, KPNA2, HGS, RPL7, SMARCB1, CD4, CEP250, RPLP2, PLK1, BRCA1, KAT2B, ENO1, ANXA7, EEF1D, SIRT7, RPL10L, MSN, STUB1, RNF2, EGFR, UBR5, AP2M1, TPM3, HECW2, SVIL, LGALS3, RPS4X, COMMD3-BMI1, RPS7, CEP128, MYBBP1A, DNAJB1, RAD21, TP73, HAX1, USP7, MTNR1A, G3BP1, YWHAH, HERC2, LYN, PSMC5, OTUB1, SUMO2, PABPC1, RB1, NEDD8, RPL11, RELB, REL, PRKDC, MAPK14, TLN1, SIRT1, AKT1, NAP1L1, RPS19, DBN1, NR4A1, MSH2, PRKN, TUBG1, SMAD1, UBE2I, KRT18, CRK, VHL, RANBP9, BAG6, SLC25A5, PSME3, MAP3K1, TP53BP1, UQCRC2, BMI1, CDK9, PSMD4, WWOX, TRADD, RUVBL1, USP11, HNRNPA1, SMARCA2, NOS3, GNAI2, BAG3, HSPB1, LMNA, HNRNPA2B1, CEP76, UBC, UBE2L3, RPLP0, RPL18, COPS2, HSP90AB1, UBE3A, SRPK2, IRAK1, EZH2, LDHB, ILK, PRKCZ, GRB2, SMAD3, RPL26, RBM14-RBM4, SOD1, EPS15, TAGLN2, TOP1, CHD3, TRAF2, HDAC2, ATP5F1A, OFD1, BARD1, CDKN1A, COPS6, FYN, CUL7, CUL1, PTGES3, BCL2L1, YWHAE, YBX1, P4HB, CRY2, CD81, HNRNPU, EP300, PAFAH1B1, MCM2, EWSR1, FBL, RPS27, RBM39, NOS2, NR3C1, NONO, E2F1, HSPD1, RBBP7, CTTN, PCBP2, XPO1, MAPK8, LGR4, HTT, DNAJC7, MYC, KPNA1, ANXA2, UBE2D3, RPS5, STAT1, PTEN, VAPA, PAN2, NPM1, NEDD4, IFI16, ACTA1, STIP1, BTRC, DNAJA1, RPL6, PSEN1, PPP1CB, TAB1, RPL31, LIMA1, INSR, RAC1, TUBA1C, RPS6, ICAM1, RPLP1, UBE2N, RPS24, FLNA, ACTG1, PSMD2, TPI1, DVL2, RPL12, PRDX2, TCTN3, SERBP1, ITCH, VDR, NUCLEOLIN, HDAC4, RAF1, HIF1A, ACTN4, IKBKB, ECT2, ESR1, MED4, RPS16, RPL10A, MAPT, CLTC, TRIM27, ALB, PML, HSPA5, EEF1G, ARRB1, PSMD11, RBX1, LDHA, PHB2, SMARCC1, UCHL5, MAPK6, SMAD2, RPA1, SP1, SET, ABL1, TXN, CUL4B, APP, RPS27A, CSNK1A1, GTF2I, SSX2IP, NCOA1, HSPA1L, NTRK1, FUS, MATR3, NCOR2, RPS6KB2, KHDRBS1, MAP3K7, CDH1, LCK, RPL3, HNRNPUL1, ALDOA, VCP, RAB1A, CLU, EEF1A1, THRAP3, CSNK2A3, RPL19, MDM2, SF1, SMAD4, RPN1, FAF2, RPA2, CAND1, PRKCD, EMD, HSPA8, VDAC1, PSMA3, FN1, NCOA6, PSMD1, DSP, HSPA4, H2AX, SQSTM1, PRKAB1, CALR, RPS9, UBXN1, TBK1, TARDBP, PSMA7, SRSF2, TCP1, TSC22D1, CAV1, KPNB1, PPP2R1A, RPL4, AURKB, TUBB, RBM14, CALM1, SMARCA5, RPS3, HNRNPH1, CDC42, UBB, PTPN1, NFKB1, RPL14, RXRA, EED, UBQLN1, VIM, CHEK2, KMT2A, YWHAZ, RAD23A, TUBA1A, IRS4, DCTN1, TRAF1, AURKA, CDK5, RPL18A, RACK1, RPS17, SUMO1, PRKCA, FBXO6, MDC1, ATM, PIK3R1, AMFR, EEF1A2, RPS26, SKP1, FBXW11, HUWE1, YWHAG, DAXX, HDAC5, ACTB, SLC25A3, CSNK2A2, RIPK1, OBSL1, SEC16A, CTNNB1, SMARCE1, VDAC2, ZBTB16, CFL1, NCOA3, GSK3B, CREBBP, CHEK1, RPL37A, TBP, AR, AHSA1, YY1, PPP2CA, PIN1, SNW1, PDIA3, CDK2, MAPK1, LRIF1, CCT8, HSPE1, DDX3X, UBE2D1, SPTBN1, CCDC8, ALYREF, PCNA, DCUN1D1, RPL30, PHB1, GRK5, TAB2, RPL8, PRKACA, ESRRB, PAK2, GOLGA2, NFKBIA, STAU1, CALM2, CCT2, HSPA1A, SSB, TOP2A, CCT5, TUBA4A, USP9X, RARA, PTK2, HMGB1, CBL, HNRNPD, RAN, HDAC6, RPL21, MYO1C, SYK, KDM1A, TUBB4B, TNIK, ARRB2, PRMT5, CAD, DYNC1H1, PCBP1, TMEM17, RANBP2, YWHAQ, BTK
Column: Table_3.xlsx-Sheet1-Supplementary_Table_S3_Detailed_topological_features_of_the_candidate_targets
Caption: Detailed topological features of the core PPI and 189 core targets are shown in **Supplementary Table S3**  Click here for additional data file

Paper: PMC7227481
